Paper: PMC7785531
Gene lists read by software from the paper's tables and supplementary files (Rummagene). Names were converted to human gene symbols, whatever the organism studied; row order is not kept.

Column: NIHMS1607033-supplement-1.docx-2-BA47
Caption: test our predictions in independent postmortem expression datasets and clinical cohorts (Table 1 and **Supplemental Table 1**)
Genes (36): ALPL BAIAP3 ECM1 MARF1 ISLR ZNF521 RASGRP1 CDC37 MKX KIF5A KCNT2 UNG BRINP3 MIA3 CUX2 HSD17B14 TNNT2 ETNK2 APLNR HBQ1 AGRN TMEM38A DDX24 LHFPL6 ADRA2A GPR26 STARD13 HSD11B1 DKK3 GNG7 LPIN1 B4GALT2 GFAP TMEM132D SPART CNIH2

Column: NIHMS1607033-supplement-1.docx-2-BA11
Caption: test our predictions in independent postmortem expression datasets and clinical cohorts (Table 1 and **Supplemental Table 1**)
Genes (36): PLXDC1 BAIAP3 RPS6KA5 CWF19L2 KIF5A BRINP3 AREL1 SLCO1A2 FHIP1B PPP1R1A SBK1 GSG1L SDC3 TMEM132D KCNA6 SVIP TMEM38A HBQ1 ASCL1 DACH1 NUPR1 ULK2 ECM1 B3GAT1 NAA16 BCL2 PADI2 C11orf24 ISLR EGR2 APLNR EXPH5 CD22 SPRN CDC37 NECAB2

Column: NIHMS1607033-supplement-1.docx-3-BA47
Caption: test our predictions in independent postmortem expression datasets and clinical cohorts (Table 1 and **Supplemental Table 1**)
Genes (30): SCUBE1 OPRM1 STRIP2 PRUNE2 DPYSL5 APC ZNF354C ARHGAP26 MPDZ CALB1 MOXD1 SPOCK1 APLF PDE7B DCX FGF13 AEBP1 NECTIN3 DACH2 CYP26B1 GPR17 ARHGAP10 ADCY2 GRM3 ADGRF5 NREP SYNGAP1 ANXA4 RIMS1 TOX

Column: NIHMS1607033-supplement-1.docx-3-BA11
Caption: test our predictions in independent postmortem expression datasets and clinical cohorts (Table 1 and **Supplemental Table 1**)
Genes (39): LPIN1 RPRM MPDZ IFT22 NREP GSK3A BBLN ZNF354C KIF3B EFEMP1 PDE7B PDGFRA IQSEC2 CYP4V2 RPS6 BCL11A ADCY2 GPR17 FGD1 FGFR1 GOLGB1 ADGRF5 APLF ALDH1A1 ANXA4 OPRM1 TMBIM1 DACH2 CRTAP APC PRKG2 PRDM5 ST6GAL2 HOMER1 NRXN1 NXPH2 NPY1R ARHGAP10 HEBP2
